Paper: PMC11962087
Gene lists read by software from the paper's tables and supplementary files (Rummagene). Names were converted to human gene symbols, whatever the organism studied; row order is not kept.

Column: 41377_2025_1809_MOESM1_ESM.pdf-0-gene
Genes (16): FAXDC2 UBASH3B SERPINE2 NRG2 CACNB4 B3GALT4 FBLN7 NCCRP1 TMEM238 NRCAM LRRC32 DOP1B CYSLTR2 ABCA8 P2RY6 LTB4R

Column: 41377_2025_1809_MOESM1_ESM.pdf-1-gene
Genes (29): PIGZ CCL8 PTP4A3 H4C1 QRICH2 IL17D CRISPLD2 CALHM3 RASGRP3 B3GALT4 FILIP1 CHRD CBLN3 RAB11FIP4 NWD1 NOXA1 TENM3 PTPRH TTLL6 GALNT6 ARHGAP36 ADAMTS2 ALPI CHADL CCL7 MMP24 H4C14 PADI2 BMPER

Column: 41377_2025_1809_MOESM1_ESM.pdf-2-LINC01132
Genes (34): ITGA7 P2RY6 GGACT FCGRT WNT4 ABCA8 PRSS56 GUCY1A2 FMN1 SYTL5 PDZK1IP1 ZNF114 NRG2 P2RX1 IGFBP5 A2M TMEM238 LMNTD2 FRAT1 GAS7 TSPOAP1 SPINT1 RNF43 LYPD5 UGT3A1 PRRG3 CARD14 NCCRP1 ARVCF ZMYND10 LRRC32 GPAT2 TMCC2 DAPL1

Column: 41377_2025_1809_MOESM1_ESM.pdf-3-CYSLTR2
Genes (21): ACTA1 MMRN2 CXCL8 TIAM1 KBTBD11 POLR3G SLC38A3 GXYLT2 SLC16A9 CMTM7 CRYAB DHDH GPER1 SERPINE2 UBASH3B MYEOV USH1C CXCL1 POTEI TUBB8 SEPTIN5

Column: 41377_2025_1809_MOESM1_ESM.pdf-4-gene
Genes (30): H4C1 TJP3 PTP4A3 LRRC73 RBP1 ESAM TAF7L DLK2 FOLH1 FILIP1 SCEL ALPI NWD1 PADI2 AFF3 ARC GAS7 ADAMTS2 TMEM45B PRSS56 WNT4 SEZ6 CBLN3 CYP3A5 CALHM3 CYSLTR2 CIMAP1C LGSN CCL8 P2RX1

Column: 41377_2025_1809_MOESM1_ESM.pdf-5-AL139147_1
Genes (35): SSC5D H4C14 NT5M LRRC32 MMP28 FOXN1 NCCRP1 TPPP3 IGFBP5 ZMYND10 CSPG5 PMEL EDAR COL5A2 TMCC2 SP6 PDGFB NECTIN4 CCL7 DAPL1 MMP24 GUCY1A2 BMPER OLFML2B CRYAB CAMSAP3 RIMBP3 CRISPLD2 CCDC60 MYLK TIAM1 INAVA EPHA4 B3GALT4 FOSB

Column: 41377_2025_1809_MOESM1_ESM.pdf-6-FBLN7
Genes (33): ZNF329 CA11 REPS2 TMEM238 TMTC2 P2RY6 SV2A INSL4 SLC38A3 KRT13 ADAMTS8 ATP2A3 ACTG2 USH1C TSPAN18 SPINT1 A2M ELN CCN5 TOGARAM2 ALPP WNT11 PRRG3 GPAT2 NYNRIN NRG2 TLE2 FOXS1 DENND6B OTOG DMTN PDZK1IP1 ARVCF

Column: 41377_2025_1809_MOESM1_ESM.pdf-7-KIF13B
Genes (31): PRKCB NIPAL4 TM7SF2 MUC16 CD74 ADAM19 ANO2 ENTREP1 F10 TMEM217 OSGIN1 JUN PRSS36 SYCE1L GXYLT2 LRRC26 ECEL1 OLFML2A C1orf116 TGFA KRT14 KANK4 GDPD5 RASD1 IGF1 CHST13 GPR153 UGT3A1 FBLN5 KCNK6 ITGA11
